Paper: PMC13801739
Gene lists read by software from the paper's tables and supplementary files (Rummagene). Names were converted to human gene symbols, whatever the organism studied; row order is not kept.

Column: v1.xml-Table_2-ID
Genes (7): C9, C7, C2, C4A, C6, C3, C5

Column: v1.xml-Table_3-ID
Genes (10): C9, PLAC8, C12orf57, C7, C6, SUPT20H, C4A, C2, C5, C3

Column: v1.xml-Table_4-ID
Genes (9): C9, C6, C5, SUPT20H, C2, C12orf57, C7, C4A, C3

Column: v1.xml-Table_6-Class
Genes (8): C5, C6, C9, TEAD1, C7, C2, C3, C4A

Column: v1.xml-Table_7-Class
Genes (11): PLAC8, TEAD1, C7, C2, C4A, C5, C6, C3, C9, SUPT20H, C12orf57

Column: v1.xml-Table_8-Class
Genes (10): SUPT20H, C2, TEAD1, C6, C9, C3, C12orf57, C5, C4A, C7
